Paper: PMC6020473
Source: Rummagene, which extracts columns of genes from supplementary tables. Genes are given as human symbols even where the study used another organism, and not in the table's order.

Column: sys003182239st7.docx-0-Cytokines
Genes (7): IFNG IL10 IL17A IL2 IL4 IL6 TNF
